Source: Rummagene, which extracts columns of genes from supplementary tables. Genes are given as human symbols even where the study used another organism, and not in the table's order.

Genes (1557): AADAC AARD ABCA3 ABCA8 ABCB7 ABCC6 ABCC9 ABHD16A ABLIM1 ABLIM3 ABRAXAS1 ACACB ACADL ACBD3 ACE ACOT7 ACOX2 ACOXL ACP3 ACSL1 ACSL4 ACSM3 ACVRL1 ADAM12 ADAMTS9 ADD3 ADGRE1 ADGRE5 ADGRF5 ADGRG3 ADGRL2 ADH1B ADI1 ADIRF ADISSP ADM ADORA3 ADPRH ADSS1 AFF3 AFTPH AGER AGFG1 AGR2 AGR3 AGTPBP1 AHCYL2 AHR AIDA AIF1L AJUBA AK3 AKAP19 AKR1C1 AKR1C2 AKR1C3 AKR1C4 ALCAM ALDH2 ALDH6A1 ALOX15B ALOX5 ALPL ALPP AMN AMOTL2 AMPH ANAPC16 ANG ANGEL1 ANGPT4 ANGPTL2 ANGPTL4 ANK3 ANKRD1 ANKRD29 ANKRD65 ANTXR1 ANXA3 ANXA8 AP1M2 AP5B1 APOBR APOC2 APOL1 APOL2 APPL2 AQP1 AQP4 ARAP1 AREG ARF3 ARFGEF3 ARG1 ARG2 ARHGAP12 ARHGAP28 ARHGAP29 ARHGAP44 ARHGAP5 ARHGEF10L ARHGEF11 ARHGEF12 ARHGEF26 ARHGEF28 ARHGEF38 ARHGEF40 ARID4A ARID5B ARIH1 ARL10 ARL5A ARLN ARMH1 ARNT2 ARRB1 ARRDC3 ARSL ASGR2 ASPG ASPH ASS1 ATAD3C ATF2 ATG7 ATP13A4 ATP1B1 ATP6V1C1 ATP8A2 ATP9B AUH AUTS2 AWAT2 AXIN2 AZGP1 AZI2 AZIN1 B3GNT8 BASP1 BCAM BCAR3 BEX2 BEX3 BGN BLCAP BLMH BLTP2 BLVRA BLVRB BMI1 BMP2 BMP3 BMP4 BMP6 BNC2 BNIP3 BNIP3L BPI BRAP BSPRY BTK BTN2A2 C11orf52 C11orf96 C14orf132 C16orf54 C16orf89 C19orf33 C1R C1orf115 C1orf116 C1orf167 C1orf198 C1orf21 C1orf210 C1orf226 C2CD2L C3orf52 C4BPA C5 C7 C8orf34 C9orf152 CA4 CA8 CABIN1 CABP4 CACHD1 CACNB3 CACNG4 CADM1 CAMK1D CAMKK2 CAPN8 CARD9 CAV1 CAV2 CAVIN1 CAVIN2 CBLC CBX1 CCDC141 CCDC8 CCDC85A CCDC9B CCIN CCL23 CCL24 CCN1 CCNC CCND1 CCND3 CCNG1 CCNJL CD163 CD177 CD274 CD2AP CD300E CD34 CD4 CD40 CD58 CD74 CD83 CD86 CD9 CD99L2 CDC50B CDH11 CDK8 CDKL2 CDV3 CEACAM6 CEBPD CECR2 CELF1 CELF2 CEMIP CEMIP2 CEP170 CEP57 CEP68 CEP70 CERS2 CFI CFL1 CFL2 CFTR CGN CGNL1 CH25H CHEK2 CHIA CHKA CHPT1 CHRNA1 CHST15 CIITA CKB CLBA1 CLDN18 CLDN4 CLIC3 CLIC5 CLMB CMTM4 CMTM8 CNKSR1 CNKSR3 CNN3 CNOT12 CNR1 CNTN1 CNTN6 COBL COBLL1 COL12A1 COL17A1 COL18A1 COL1A2 COL27A1 COL3A1 COL4A1 COL4A2 COL4A3 COL4A4 COL8A1 COLGALT1 COPS2 CORIN COTL1 CPM CRB3 CREB3L1 CREBL2 CREG1 CRIP1 CRISP3 CRISPLD2 CRTAC1 CRYAB CSDE1 CSF1 CSF3R CSGALNACT2 CSK CSMD2 CST3 CST6 CTCF CTTN CTXND1 CUX1 CX3CR1 CXCL17 CXCR1 CXCR4 CYB561D1 CYB561D2 CYB5A CYB5R2 CYB5R4 CYBRD1 CYP1B1 CYP2B6 CYP4F3 CYRIB CYSLTR1 CYTIP DAAM2 DAB2IP DAGLA DAPP1 DAZAP2 DBNDD1 DBT DCAF4L1 DCAF6 DCBLD2 DCC DCLK1 DCN DCSTAMP DCTN4 DDAH1 DDIAS DDIT4 DDO DDR1 DDX21 DDX50 DEFA1B DEFA3 DENND10 DENND3 DEPP1 DEPTOR DIAPH1 DISP2 DLC1 DLL4 DMBT1 DMKN DMTN DNMBP DNMT3A DOK4 DPH3 DPH5 DPYD DSG2 DSTN DTX4 DUOX1 DUOXA1 DUSP16 DYM EAF1 ECSCR EDIL3 EDNRA EDNRB EEF1A1 EEF1G EFEMP1 EFNA1 EFNA5 EFNB2 EFS EGFR EHBP1 EHBP1L1 EHD2 EHF EIF1 EIF1AX EIF1B EIF2S3 EIF3E EIF3F EIF3H EIF4A2 EIF4B EIF4E ELAPOR2 ELFN2 ELL2 ELN EMP2 EPB41 EPB41L5 EPC2 EPCAM EPDR1 EPHB4 EPS8 EPS8L2 ERBB2 ERBB3 ERGIC1 ERICH1 ESAM ESRP1 ESRP2 ESYT3 ETHE1 ETS2 ETV1 ETV4 ETV5 EVA1A EVA1B EVI2A EVL EVPL EVPLL F11 F13A1 F2RL1 F5 FA2H FAH FAIM2 FAM107A FAM114A1 FAM117B FAM167A FAM174B FAM20A FAM219B FAM78A FANCA FASN FAT1 FAXC FBLN5 FBP1 FBXO16 FBXO38 FBXO6 FCGR1A FCRL1 FCRL2 FEM1C FERMT2 FFAR3 FFAR4 FGA FGD5 FGF18 FGF7 FGFBP1 FGFBP2 FGFR2 FGFR3 FGG FHDC1 FHIP1A FHIP1B FIGN FILIP1 FKBP15 FKBP5 FLOT2 FLRT2 FLRT3 FLT3 FMN1 FMNL1 FMNL3 FMO2 FMO5 FMOD FNBP1L FNDC4 FNIP1 FNIP2 FOXA1 FOXA2 FOXO3 FOXP2 FOXQ1 FREM2 FRMPD1 FSTL1 FXR1 FZD2 FZD5 G0S2 GAB1 GAB2 GADD45B GAL3ST4 GALNT12 GALNT15 GALNT18 GALNT3 GALNT5 GALNT6 GAREM1 GASK1B GATA6 GBGT1 GCLC GCLM GEM GFPT2 GGA2 GGTLC1 GIT1 GJA1 GKN2 GLI3 GLIPR2 GLS2 GLTPD2 GLUL GNAQ GNG7 GOLGA4 GOLPH3 GOLT1A GPC3 GPCPD1 GPHN GPM6A GPR132 GPR153 GPR160 GPR161 GPR183 GPR39 GPR85 GPRC5C GPRIN2 GRAMD2A GRB7 GRHL2 GRK6 GSR GSTA4 GSTK1 GSTO2 GTF2H1 GTPBP8 GUCY1A1 H1-0 H2AC18 H2AC19 H2AC6 H6PD HAS1 HAS3 HCK HCST HGF HHIP HIC2 HID1 HIF1A HIF3A HK2 HK3 HLA-DMA HLA-DPA1 HLA-DPB1 HLA-DQB2 HLA-DRA HLA-DRB1 HMGA1 HMOX1 HNF1B HOMER3 HOOK1 HOPX HOXD1 HPGDS HPN HRH2 HSD17B4 HSD17B6 HSD3B7 HSDL2 HSPB6 HSPB8 HSPD1 HSPG2 HTRA1 HTT HUNK HVCN1 HYAL1 ID1 ID4 IDH1 IFITM2 IGFBP4 IGFBP6 IGFBP7 IGSF3 IGSF8 IL10 IL12RB1 IL16 IL18R1 IL1R1 IL1R2 IL2RA IL2RG IL33R IL34 IL6ST IMPA2 IMPDH1 IMPDH2 ING3 INMT INPP4A INPP5A INTS6 IQCJ-SCHIP1 IQSEC1 IQSEC2 IRAG1 IRAK3 IRF9 IRS1 IRX1 IRX2 IRX3 IRX5 IRX6 ITGA5 ITGA9 ITGAL ITLN2 ITPKB ITPKC ITPRID2 IYD JADE3 JAML JARID2 JCAD JCHAIN JDP2 JPH1 JPH4 KALRN KANK1 KANK2 KCNA3 KCNJ11 KCNJ15 KCNJ8 KCNK6 KCNN3 KCNQ3 KCNS3 KCTD12 KCTD14 KCTD17 KCTD3 KDF1 KHDRBS3 KHNYN KIAA1217 KIF12 KIF16B KIRREL1 KITLG KLB KLF15 KLF5 KLF8 KLF9 KLHDC2 KLHL14 KLHL2 KLHL23 KLHL24 KLHL8 KLK11 KLK13 KLRF1 KLRG2 KPNA3 KPNA4 KPTN KRT18 KRT19 KRT23 KRT7 KRT8 KSR2 LAD1 LAMA3 LAMA4 LAMA5 LAMB3 LAMC1 LAMC2 LAMP3 LAPTM4B LARP1B LAT2 LDHD LEP LGALS3 LGALSL LGI3 LHFPL6 LIFR LILRA1 LIMCH1 LIMK1 LIMS1 LIPC LIPH LMO3 LMO7 LMTK1 LMTK3 LNX2 LPCAT1 LPCAT4 LPXN LRATD2 LRCH2 LRG1 LRIG3 LRP3 LRP5 LRP6 LRRC36 LRRC75A LRRK2 LRRN4 LSP1 LSR LST1 LTA4H LTAP1 LTBP2 LTF LURAP1L LY86 LYPD5 LYVE1 LZTS3 MACROD2 MACROH2A1 MAFB MAFF MAGI1 MAGI3 MAL2 MALL MAML3 MAN1B1 MAN2B1 MANSC1 MAOA MAP2 MAP4 MAP4K1 MAP4K4 MAPK14 MARCKS MARVELD2 MAST2 MATCAP1 MBIP MCEMP1 MCM5 MCTP2 ME2 MECOM MED26 MEGF11 MERTK MEST MET METAP2 MFGE8 MFSD2A MGAM MGAT3 MGP MGST3 MINK1 MIOS MKNK2 MLXIPL MMP2 MMP24 MMP25 MMP28 MMP8 MOB3C MON1B MPO MPP1 MRFAP1 MRPS27 MRTFA MS4A15 MSI1 MSLN MT-ATP6 MT-ATP8 MT-ND1 MT-ND3 MT-ND4L MT-ND6 MTCL2 MTMR2 MTSS1 MTUS1 MUC1 MUC21 MUCL1 MUCL3 MXD1 MXI1 MXRA8 MYADM MYC MYD88 MYH10 MYH14 MYL9 MYLIP MYLK MYO15A MYO1B MYO1D MYO1G MYO5C MYRF MZB1 N4BP1 NAPSA NATD1 NCKAP1 NCKAP1L NCKAP5 NCMAP NDNF NEBL NECAB1 NECTIN1 NEDD4L NEDD9 NETO2 NEU3 NEURL2 NFAM1 NFIB NFIX NHEJ1 NHSL1 NIM1K NIPAL4 NIPSNAP2 NKX2-1 NLRP1 NLRP3 NLRP6 NLRX1 NMD3 NOP9 NOTCH3 NOTUM NPL NPM1 NPNT NPR1 NPR3 NR0B2 NRG1 NRTN NT5DC1 NT5DC2 NT5E NTM NTN4 NTSR1 NUDT16 NXF1 NXN OAT OBSL1 OCLN ODAM OLA1 OLAH OLFM4 OLFML2B OR4F5 OR52K1 OR8G5 ORAI2 ORM1 OSCAR OSMR OVCH2 P2RX1 P3H1 P3H2 P4HA3 PABPC1 PABPC4 PALM2AKAP2 PALM3 PANX2 PAPSS2 PARD3 PARD6B PARM1 PAWR PBX1 PCBP2 PCDHA1 PCDHA10 PCDHA11 PCDHA12 PCDHA13 PCDHA2 PCDHA3 PCDHA4 PCDHA5 PCDHA6 PCDHA7 PCDHA8 PCDHA9 PCDHAC1 PCDHAC2 PCED1B PCSK2 PCSK6 PCSK7 PDE4C PDE4D PDGFRA PDHX PDK4 PDLIM1 PDLIM3 PDPN PDS5A PDS5B PDZD2 PDZK1IP1 PEAK3 PEBP4 PEG10 PELI1 PELI2 PER1 PEX14 PFKFB3 PFKM PGC PGM5 PHC2 PHF3 PHKB PHLDB2 PHLPP2 PHOSPHO1 PHYHD1 PI3 PID1 PIEZO1 PIGR PIK3IP1 PIK3R1 PIK3R5 PILRA PIM3 PIP4P2 PIP5K1B PIPOX PITPNM3 PKHD1L1 PKP2 PKP3 PKP4 PLA2G12B PLA2G1B PLA2G2A PLA2G3 PLA2G4F PLA2G7 PLAUR PLCL1 PLD2 PLEC PLEKHA7 PLIN2 PLIN5 PLLP PLOD2 PLPP3 PLPPR1 PLPPR2 PLS1 PLS3 PLXNC1 PNKD PNMA2 PNPLA6 PON3 POT1 POU2F3 PPA1 PPARD PPL PPM1A PPM1B PPM1D PPM1M PPP1R14C PPP1R1B PPP1R9A PPP2R2A PPP4R4 PRCP PRDM16 PRELID3B PREX2 PRG4 PRKAG2 PRKCE PRKCI PRKCZ PRKD1 PRKG1 PRKG2 PRMT5 PROK2 PROSER2 PROX2 PRR15L PRR16 PRR36 PRRX1 PRSS16 PRSS8 PRTG PRTN3 PSD4 PSENEN PSME2 PSORS1C1 PTEN PTK7 PTP4A1 PTP4A3 PTPN13 PTPN14 PTPN21 PTPN6 PTPRF PTPRG PTPRK PTPRU PTTG1IP PUS7 PXK PXN PYCR1 PYGO1 QKI QPCT RAB17 RAB25 RAB3D RAB3IL1 RAB3IP RAB5A RAB7B RABGGTA RAC2 RAD23B RADIL RAI14 RAI2 RANBP9 RAP1GAP RAPGEF4 RAPGEF5 RARRES2 RASAL2 RASD1 RASEF RASGRF1 RASGRP2 RASL12 RASSF10 RASSF2 RASSF9 RBFOX2 RBM27 RBPMS RCAN1 RCC1 RCC2 RCOR3 RDH5 RDX REEP5 REPS2 RETREG1 RETREG3 RGL1 RGN RGS12 RGS2 RHBDD2 RHOBTB1 RIMS4 RIPK3 RIT1 RLN3 RNASE4 RND1 RNF128 RNF138 RNF141 RNF144A RNF144B RNF145 RNF180 RNF43 ROCK1 ROR1 RORB ROS1 RPL10A RPL23A RPL41 RPL5 RPL7 RPL9 RPLP0 RPS12 RPS3A RPS6 RPS6KA1 RPS6KA2 RPS6KA6 RPS7 RRAS2 RSL1D1 RSRP1 RSU1 RTCA RTKN RTKN2 RTN1 RTN2 RTN4RL1 RTN4RL2 RTP4 RUNX1T1 RXRA RXRG RYBP S100A14 S100A3 S100A4 S1PR5 SAA1 SAA2 SACK1E SALL2 SAMD4A SAMD5 SAMM50 SAMSN1 SANBR SAP30 SAT1 SCD5 SCEL SCGB3A2 SCHIP1 SCIMP SCIN SCN1A SCN8A SCNN1A SCNN1B SCNN1G SCTR SDC1 SDC4 SDR16C5 SEC14L4 SEC14L6 SEC24A SELENBP1 SELENON SELENOP SELL SEMA3B SEMA4G SEMA5A SEMA6D SERBP1 SERP1 SERPINA1 SERPINA9 SESN1 SEZ6L2 SFN SFRP5 SFTA2 SFTPA2 SFTPC SFXN3 SGCE SGPP2 SGSM3 SH2D3C SH3BGRL2 SH3D19 SH3GL2 SH3PXD2B SH3RF1 SH3RF3 SH3YL1 SHANK2 SHC2 SHC3 SHE SHH SHISA2 SHMT1 SHROOM2 SIAH2 SIGLEC10 SINHCAF SIX5 SLAIN1 SLC15A3 SLC16A4 SLC16A6 SLC1A1 SLC1A3 SLC22A3 SLC22A31 SLC25A19 SLC25A23 SLC25A37 SLC25A4 SLC25A5 SLC26A9 SLC29A3 SLC2A6 SLC30A9 SLC31A1 SLC34A2 SLC38A12 SLC39A13 SLC39A8 SLC44A1 SLC44A3 SLC48A1 SLC4A1 SLC4A4 SLC4A8 SLC5A9 SLC6A12 SLC6A14 SLC9A1 SLCO1A2 SLCO4A1 SLCO4C1 SLFNL1 SLMAP SLPI SMAD9 SMAGP SMAP2 SMARCA1 SMIM1 SMIM10L2A SMIM10L2B SMIM3 SMOC2 SNCA SNTB1 SNX18 SNX20 SNX25 SOAT1 SOD3 SORBS2 SORCS2 SOX18 SP3 SP5 SPART SPATA12 SPHK1 SPINDOC SPINK5 SPIRE2 SPN SPNS2 SPON2 SPOP SPP1 SPRED2 SPRY1 SPRY2 SPRY4 SPTBN1 SRC SREBF1 SRGAP1 SRGAP2B SRP72 SRPK2 SRPX SSMEM1 ST3GAL2 ST6GALNAC3 ST6GALNAC6 STAB1 STAC3 STAM STARD13 STAT2 STEAP4 STIMATE STING1 STK32A STRADB STX11 STX3 STXBP1 STXBP6 SULT1B1 SULT2B1 SUSD2 SUSD4 SWAP70 SYBU SYDE1 SYT15 SYTL1 TAB2 TACC2 TAFA5 TAGLN2 TAMALIN TANC1 TAPBP TAPBPL TAS1R3 TBC1D10C TBC1D14 TBC1D16 TBC1D2B TBC1D4 TBC1D8 TBK1 TBX2 TBXAS1 TCEAL2 TCEAL9 TCF12 TCIM TDP2 TEAD1 TEAD2 TEAD3 TEAD4 TENT5B TES TEX2 TFAP2C TFPI TGFB1I1 TGFBI THAP12 THSD4 THSD7A TIMP3 TIMP4 TINCR TLCD3A TLK1 TLK2 TLR2 TLR4 TLR5 TM4SF1 TMC6 TMCO2 TMED2 TMEM100 TMEM108 TMEM125 TMEM127 TMEM139 TMEM163 TMEM183A TMEM25 TMEM273 TMEM39A TMEM54 TMEM64 TMEM74B TMEM92 TMEM98 TMIGD3 TMPRSS2 TMT1A TMT1B TNF TNNC1 TNNI1 TNS2 TOM1L1 TOMM20 TOP1 TOP6BL TP53BP2 TP53I11 TPST1 TRAF4 TRIM2 TRIM21 TRIM58 TRIM71 TRPV2 TSC22D3 TSEN2 TSEN34 TSHZ3 TSPAN12 TSPAN13 TSPAN15 TSPAN32 TSPAN7 TTC39A TTC7A TTC9 TTYH3 TUBA1B TUBB3 TUBB6 TWF1 TWIST2 TYRO3 UBAP1 UBE2E1 UBE2Q2 UBE2R2 UBTD1 UCHL1 UIMC1 UNC5B UPK3B USP15 USP44 USP53 USP54 VAC14 VASH1 VAV1 VAV3 VCAN VCL VEPH1 VMO1 VPS37C VSTM4 VWA1 VWA7 WAC WARS1 WASF3 WDFY4 WDR26 WDR43 WDR72 WIF1 WIPI1 WNT3 WNT3A WNT5A WNT7A WNT7B WTAP WTIP WWC1 WWC2 WWTR1 YAP1 YBX3 YPEL3 YWHAH ZBED3 ZBTB16 ZBTB3 ZBTB47 ZBTB7C ZC3H15 ZDHHC20 ZFAND1 ZFAND6 ZFP36L1 ZFP91 ZFTA ZHX2 ZNF22 ZNF267 ZNF277 ZNF33B ZNF385B ZNF462 ZNF467 ZNF608 ZNF664 ZNF703 ZNF704 ZNF750 ZNFX1 ZNRF3 ZZZ3
Column: media-3.csv--gene
Caption: expressed genes (DEGs), of which 379 (20.6%) were significantly increased in sarcoidosis (Figure 1A; **Supplementary Table 1**)  Supplementary Table 1. Differentially expressed genes associated with sarcoidosis

Genes (15): B3GALNT1 CLSPN CREB3L3 GIT2 GPRC5A GSTCD MRTFA NAA35 PGLYRP4 PIP4K2C PYY SLC45A4 SNAP23 ST18 TXK
Column: media-6.csv--Collection
Caption: chemokine signaling pathway, Th17 cell differentiation, and T cell receptor signaling pathway (Figure 2B; **Supplementary Table 4**)  Supplementary Table 4. Pathway over-representation analysis of DMPs

Genes (15): ATXN7L3 B3GALT2 BEGAIN CAMK1D CAT CEMIP KEAP1 MLIP NAPG SCOC SEC14L1 SLTM TMC5 TXN ULK2
Column: media-6.csv--dataset

Genes (15): B3GALT1 DHX35 DUOXA1 FAM20C GOPC HERPUD1 KIF13A MMRN2 NAPA NHEJ1 SORBS2 TSC22D2 TXNRD1 VANGL2 WDR48
Column: media-6.csv--Unnamed_9

Genes (15): ADGRB2 AQR ARFGEF3 CD177 COX4I2 CUL7 EHMT1 GGACT PRDM16 PRDM8 RIC8A SERPINH1 STPG1 TYK2 ZDHHC11
Column: media-6.csv--Unnamed_10

Genes (15): ARHGEF17 CSPP1 ERGIC1 FNIP2 GPT2 MIIP MOB3B NOL4 NOS1AP PRC1 PRDM10 PRDM15 RGS9 RHBG TYMS
Column: media-6.csv--Unnamed_11

Genes (15): ANO3 CAMKMT CELF6 DLK1 DNAJC6 LYRM4 MCU MORN2 PLEKHA8 PRDM11 PTCH1 TLCD3A TRADD USP36 ZNF646
Column: media-6.csv--Unnamed_12

Genes (15): CLMP EEFSEC EPHX3 FBP2 MAN1C1 MBTPS1 MOSMO PITPNM2 POFUT3 PSMG2 PTEN SECISBP2L STARD13 TRAPPC2 TRIM14
Column: media-6.csv--Unnamed_13

Genes (15): ACTN2 APMAP B3GNT9 BAG1 BLK DTWD1 FKBP10 HDAC9 KDM8 MELK PIAS2 SLAIN2 SNX4 TM4SF20 TYRP1
Column: media-6.csv--Unnamed_14

Genes (15): ADCK1 BBX CDC42BPA COX19 JCAD MYO1G NEK11 PEAK1 PTGDS RFX8 SMAP1 SUCLG2 URI1 USP34 ZEB2
Column: media-6.csv--Unnamed_15

Genes (15): CCP110 CRACR2A CTNNAL1 DIP2B KIF15 LDAF1 MAP3K6 PIP4K2C PTGER2 RPAP2 SELL SUCLG1 TESPA1 TRAPPC11 UBA7
Column: media-6.csv--Unnamed_16

Genes (15): ADAM19 C14orf93 CBLL1 KMT5C NHEJ1 PBXIP1 PERP RANBP10 SCYL3 SETD1A TRIM24 TULP4 UBE2D2 ZBTB24 ZNF486
Column: media-6.csv--Unnamed_17

Genes (15): BCL9 CCIN GBF1 JPH3 NPAS3 PLEKHM1 PPP1R3E RABEP2 SLC12A9 SLC44A2 TSHZ3 TUBA1C UBE2E1 ZDHHC11 ZNF536
Column: media-6.csv--Unnamed_18

Genes (14): CDH23 CDKL1 COQ8A ELMO1 LRSAM1 MYOM1 PYROXD2 SLC68A1 SLK SMURF1 THSD4 TTYH1 UBE2E2 VPS18
Column: media-6.csv--Unnamed_19

Genes (15): ASH2L BANF1 CTNNBIP1 GAB2 LHPP NHERF4 OFD1 PHACTR2 PTGFRN RIPK1 ROBO1 SHROOM3 TMEM63C UBA5 UBE2G1
Column: media-6.csv--Unnamed_20

Genes (15): C2CD5 CD81 CLDN10 CRADD DCAF5 HDAC11 MRS2 PHTF2 PLCD4 RBKS ROBO2 SDHAF3 STIM2 TLCD3A UBE2G2
Column: media-6.csv--Unnamed_21

Genes (15): ACKR3 FARP2 FGF18 HDAC4 LRFN1 PBLD PELI2 PLBD1 PYGO2 RHOJ ROM1 RTN4IP1 TM4SF20 TNFSF13 UBE2H
Column: media-6.csv--Unnamed_22

Genes (15): AKR1B10 CDS2 DPM2 GOLPH3 KIAA0319 LDB2 LMNB2 LPCAT1 NEK11 PELI1 PTGIS RORA TOX UBE2I ZFAT
Column: media-6.csv--Unnamed_23

Genes (15): ABHD14B COQ9 GAL3ST2 GJC2 INPP4B JADE3 NYAP2 PABPC4 PPP1R26 RIN3 RORB RPAP2 S100A14 UBE2L3 ZNF598
Column: media-6.csv--Unnamed_24

Genes (15): CBLL1 DPP10 IQGAP1 LRIG2 NMRAL1 POPDC2 RASSF2 RORC SALL4 SNAP23 SPOCD1 UBE2V1 VPS35L ZNF496 ZNF672
Column: media-6.csv--Unnamed_25

Genes (15): ATP8B4 BCLAF1 IL33 MED24 NAPG NRP1 NUDT18 PDXP ROS1 SAMSN1 SCYL1 SH3RF1 UBE2V2 ZNF503 ZNFX1
Column: media-6.csv--Unnamed_26

Genes (15): DOLPP1 EIF4A3 EP400 KLHL22 KYAT1 MAGI2 NAPA RABEP2 RARS2 RP9 RPP21 SMOC2 TMIGD3 UBE3A ZNF697
Column: media-6.csv--Unnamed_27

Genes (15): ARHGAP23 ATG13 CORO1B CYBRD1 EPB41L4A PKMYT1 RGS9 RPA3 SLC24A3 SUMO1 SYNGAP1 TMEM25 TRIL TWSG1 UBA5
Column: media-6.csv--Unnamed_28

Genes (15): BCR ESAM FBP2 GMPS HDAC11 NAA60 PARVG PSMC5 PTGS2 PTN PTPN5 TBC1D5 TOMM70 UBP1 VARS2
Column: media-6.csv--Unnamed_29

Genes (14): ACTN2 BLM CBR4 CDA CHRNA10 POGK RIN3 RPL8 SETDB1 SPEF2 TMEM11 UCHL3 USP14 ZMIZ1
Column: media-6.csv--Unnamed_30

Genes (15): AGBL4 ANKRD50 AREL1 LRRC4 MAP6D1 NDRG3 RNF144A RPL22 SOCS2 SUCLG2 TBX20 UGCG USP28 ZNF251 ZNF672
Column: media-6.csv--Unnamed_31

Genes (15): BIRC6 DHX37 FCHSD2 GGH MATR3 NIPAL3 PCBP4 PRR5L RPL23A SUCLG1 UBXN8 UGP2 USP2 VSIR ZBTB45
Column: media-6.csv--Unnamed_32

Genes (14): AGTRAP CFLAR CREB3L1 CYBRD1 FN3K KIAA0319L MFSD2A MRPL23 NHSL3 RALGAPA2 SNX17 TLK1 TRIM24 UGT8
Column: media-6.csv--Unnamed_33

Genes (14): ACVR1B CCIN CCN4 NAA60 NOD2 PHF12 PLSCR4 PTDSS1 RPL24 RPUSD4 SYNPO2L THOC2 TOX4 UMOD
Column: media-6.csv--Unnamed_34

Genes (15): AIFM2 BTNL8 CDC5L CDKL1 COQ8B DENND11 ENTPD7 PROM1 RPL35A SERTAD2 TENM2 TINAGL1 UCK2 USP10 UVSSA
Column: media-6.csv--Unnamed_35

Genes (15): ADM2 ATP10A BANF1 CCNP FMNL3 GALNT16 GRAMD1A KSR1 MAML1 PSMD3 RPLP2 VPS51 XYLT1 ZBTB39 ZSCAN10
Column: media-6.csv--Unnamed_36

Genes (15): ANKRD13A ATP8B2 CASS4 DCAF5 DSCAML1 HCN3 IFIH1 MAP6D1 POMGNT2 RGN RPS3 SLC35E1 TATDN2 TBC1D4 UQCRB
Column: media-6.csv--Unnamed_37

Genes (15): ACYP2 ATP10D CALCOCO1 FGF18 KAT6A MIGA2 MTA1 PARP11 REXO1 RHOBTB1 SELENOP TSC22D1 UBXN8 UQCRFS1 ZNF704
Column: media-6.csv--Unnamed_38

Genes (15): ASAP2 AVEN DPM2 FYRD1 L2HGDH L3MBTL4 MRPL19 RBSN RPS6KA1 SLC45A4 TMCC3 TNIP3 UROD ZBED4 ZBTB4
Column: media-6.csv--Unnamed_39

Genes (15): ATP6V0D1 BACH1 CEMIP DAZAP2 DHDDS GATAD2B IQGAP1 KIAA0319L PDF PHRF1 PROZ RPS6KA2 TELO2 TMTC4 UROS
Column: media-6.csv--Unnamed_40

Genes (15): CDC6 KIF9 NFATC2IP NRP1 PDLIM1 PER3 PLEKHA4 PNPLA2 PPM1H RPS6KA3 SCRN1 SYNDIG1 SYNPO2L USF2 VANGL2
Column: media-6.csv--Unnamed_41

Genes (15): BDH1 CEP89 CLRN1 CNOT9 EPB41L5 ERAP2 ISY1 KYAT1 NAT14 NOL10 PER2 SLC35E1 SPOCK2 SV2A TTC7A
Column: media-6.csv--Unnamed_42

Genes (15): ARFGEF3 BEND3 CD84 ERMP1 IP6K1 KAT6A MYORG NECAB1 PDSS2 RRAD SLC39A13 SRGAP3 SYNJ1 UTRN ZNF341
Column: media-6.csv--Unnamed_43

Genes (15): AOPEP CARD9 DENND1C DHDDS ERGIC1 KDM6A P2RX6 RBM19 REXO4 RNF213 RNF40 RRBP1 ST3GAL5 TBC1D24 TMEM11
Column: media-6.csv--Unnamed_44

Genes (15): CEP76 CTIF ECSCR GGH GPAM IER3 PLEKHS1 PPP4R3B RAB25 RABGAP1L RREB1 SCAF4 TMEM259 TMEM87B UVRAG
Column: media-6.csv--Unnamed_45

Genes (15): AIFM1 ALS2 ARHGAP44 DELE1 JADE1 P3H1 PGLYRP4 PROM1 PTCH1 PTK2 RRM2 SLC35B4 SYNDIG1 SYNJ2 VAV1
Column: media-6.csv--Unnamed_46

Genes (15): ARNT2 ATOH8 CAMK1D CDC123 DENND2D DERL3 ERMP1 KSR1 LRRC47 PTEN QSOX1 RTKN SETMAR SFI1 VAV2
Column: media-6.csv--Unnamed_47

Genes (15): ARHGEF7 BAG1 BLMH CHD8 CLIP1 CNOT6 GOPC KCNQ4 KEAP1 PAQR6 RNF10 SCD5 TSC22D1 UTP4 VBP1
Column: media-6.csv--Unnamed_48

Genes (14): ASAP2 ATAT1 CACHD1 CD177 DENND1C IQSEC1 IRF2BPL PTGDS RAB2B RTN1 SPHK1 TSC22D2 VCL ZNF490
Column: media-6.csv--Unnamed_49

Genes (15): ARHGEF1 CEP76 CUL7 GRAMD1B MMS19 NR1I2 PTGER2 RHBG RITA1 RXRA SQSTM1 VDAC1 WLS ZBTB40 ZSWIM6
Column: media-6.csv--Unnamed_50

Genes (15): CBFA2T2 DNAJC1 DNAJC6 GRHL2 JADE1 LYRM4 PBXIP1 PROZ RXRB SGPL1 SHROOM4 TNRC6C VDAC2 ZBTB5 ZNRF1
Column: media-6.csv--Unnamed_51

Genes (15): CDC16 DENND2D DSN1 HSH2D JPH3 KIAA1586 LPGAT1 MAN1C1 RYK SEMA4A SESTD1 TRIM14 USP31 VDR WHR1
Column: media-6.csv--Unnamed_52

Genes (15): APMAP IFT56 LDB1 MELK MFN2 NAE1 NLN RYR1 SFRP1 SYNGR3 TIGD5 TTYH1 USP37 VEGFA WLS
Column: media-6.csv--Unnamed_53

Genes (15): ADCK1 CDC25A ESYT2 GRHL2 PER3 PTGFRN RELT RNF185 RYR2 SHTN1 STN1 TAX1BP1 TOR3A VEGFB ZEB2
Column: media-6.csv--Unnamed_54

Genes (15): AHRR CPNE5 DSN1 ELOVL7 EZR HELZ KRIT1 LDAF1 MLST8 MRS2 PER2 PKDCC RYR3 SYTL1 ZBTB24
Column: media-6.csv--Unnamed_55

Genes (15): ARID1B BDNF CALD1 CTDP1 EIF2B3 HERPUD2 PLEKHM1 PTPN1 PUM3 RHOJ SCYL3 STN1 SYNJ1 UBASH3B VRK1
Column: media-6.csv--Unnamed_56

Genes (15): AJUBA ATL2 EIF2B5 ELOVL7 ESRP2 HEG1 NCKAP5L P2RY14 PLXNA4 PPP1R26 PTGIS SLC44A2 SORT1 ST3GAL5 VTN
Column: media-6.csv--Unnamed_57

Genes (15): CALD1 CDC25B CPNE3 GBA2 IER3 LRIG2 MYRF PDLIM2 PSME3IP1 RASL10B RIMKLB S100A14 S100A9 SMURF1 TOX2
Column: media-6.csv--Unnamed_58

Genes (15): ABCG5 CHURC1 DLEC1 DOCK5 MED24 MRTFB MTMR3 NMRAL1 PHC3 RANBP3 S100B SYNJ2 TMEM63C VWF WDFY4
Column: media-6.csv--Unnamed_59

Genes (15): ABCG8 ARHGAP19 DENND1A DEPDC7 DGLUCY KIDINS220 MAGI2 MTMR2 OXSR1 PHTF2 PSME3IP1 RRP36 S100P SCYL1 WAS
Column: media-6.csv--Unnamed_60

Genes (15): ACTN3 ADGRB1 EIF4H MEAK7 NEXN NRSN2 PELI2 PHC3 RBM17 SAFB SFRP5 SPHK1 TMIGD3 TRIL WDR1
Column: media-6.csv--Unnamed_61

Genes (15): CLIP2 CPNE1 EBAG9 MTA3 MVP PELI1 PIGY SAG SLC24A3 SLC7A14 SLC8B1 SQSTM1 TENT4B TOMM70 WWC2
Column: media-6.csv--Unnamed_62

Genes (15): AARS2 AP1G2 ARHGEF28 DGLUCY GJC2 MAPK12 NLRP12 PHYKPL PTGS2 PTPN2 SEMA6D SETDB1 SGPL1 SLC23A2 WFS1
Column: media-6.csv--Unnamed_63

Genes (14): AP1M1 AREL1 CDC16 CSRNP3 KIAA1614 MYADM NSD2 RAB17 SALL4 SLC22A23 SLC35D4 TNFSF15 UBTD1 ZNF608
Column: media-6.csv--Unnamed_64

Genes (15): BCORL1 CPSF4L DAGLA DCAF17 ENDOU KRIT1 MTUS1 NDRG3 NRSN2 PKP4 SFMBT2 SMDT1 THRAP3 TLK1 ZNFX1
Column: media-6.csv--Unnamed_65

Genes (15): BIRC6 CCDC15 DOLPP1 EIF2B5 ENC1 IL33R MED12 PRX RHBDF1 SATB1 SGCE SLC8B1 URB1 WNT2 XPO5
Column: media-6.csv--Unnamed_66

Genes (15): CACNA1G COG6 CORO1B CPNE3 GPR107 KCNAB2 NR1I3 PLEKHG5 SBF1 SEMA6D TUBA4B WNT3 YTHDC1 ZC3H11A ZSCAN31
Column: media-6.csv--Unnamed_67

Genes (14): BFSP1 BUD31 CALM1 DCAF17 GPR158 HERC3 IKBKG MIDEAS NR1H4 SRSF4 TOX4 VARS2 WNT5A ZFYVE28
Column: media-6.csv--Unnamed_68

Genes (14): ATXN1 BAIAP2L2 CALM1 CASKIN2 CDC5L CXCR5 DGKZ HERC2 MAP3K13 MTMR2 NUP153 PTPN3 WNT7A ZMIZ1
Column: media-6.csv--Unnamed_69

Genes (15): ACTN3 ANKRD50 ARHGAP31 ATXN2 CABLES1 CCDC33 DGKE HERC1 NR1D2 PTPN4 SMIM5 TENM2 VCPIP1 WNT11 ZBTB39
Column: media-6.csv--Unnamed_70

Genes (15): ATXN7 BSN CCDC33 CPNE1 DGKD GALNT16 LRRC8E NIPAL3 NOC3L OSBPL2 OSMR RBX1 SCUBE2 STARD9 WNT2B
Column: media-6.csv--Unnamed_71

Genes (15): AP1G2 BBOF1 CDC42 CST7 DSCAML1 GET1 HECW2 MYLK3 RALGAPA2 RNF25 SCD SKAP2 THOC7 TRIB3 ZBED4
Column: media-6.csv--Unnamed_72

Genes (15): AP1M1 ARHGEF2 CLEC11A COL27A1 FGFBP1 FUBP3 MARK4 REXO1 RPTOR TELO2 THOC2 TMEM72 TRIM46 UXS1 WRN
Column: media-6.csv--Unnamed_73

Genes (15): CCND2 COP1 DENND11 DMTF1 LRRC8E PAQR8 RAB40C RASSF9 SCN4B SGCE SLC66A2 SRGAP1 TECPR2 TMCC3 WT1
Column: media-6.csv--Unnamed_74

Genes (15): ABCC11 AP3D1 ATP10A CALML4 CCNC CDC6 EDC3 GATAD2B LMBR1 NYNRIN PPP4R1 PTPN11 SCN8A THOC7 XBP1
Column: media-6.csv--Unnamed_75

Genes (15): ATP8B2 BTRC CCNB1IP1 CDH1 CHST1 HERC2 KCTD16 MRC2 NAA15 PPM1H RFT1 SCN9A UXS1 XPNPEP1 XPO4
Column: media-6.csv--Unnamed_76

Genes (14): ATP10D CATSPERG CBX4 CCND3 DBF4B HERC1 ISY1 PTK6 RBM19 SCN10A SFSWAP SLC24A1 SLC66A2 XPO1
Column: media-6.csv--Unnamed_77

Genes (14): ASRGL1 BSN CGN MYORG NFKBIZ P4HA2 SCNN1A SHANK3 SLC45A4 SPSB1 TMCC2 TTC5 XRCC2 ZP4
Column: media-6.csv--Unnamed_78

Genes (14): ARHGAP9 ARNT2 CD247 CEMIP EDC3 HACE1 MBD4 MYLK2 PTPN13 SCNN1B TBC1D24 TEDC2 USP13 XRCC3
Column: media-6.csv--Unnamed_79

Genes (14): COG7 FAM20B FMNL1 HPS4 HS1BP3 MYO19 NAA15 NUFIP2 SCAF4 SCNN1D SKAP2 SLC4A5 STRIP1 VANGL2
Column: media-6.csv--Unnamed_80

Genes (14): BCAS1 BRD3 DBF4B FUBP3 HIF3A KCNAB3 NAV1 PTK2 PTPN14 RNF10 SCP2 TBC1D14 TTC7A XRCC5
Column: media-6.csv--Unnamed_81

Genes (14): ABCC10 ARFGEF3 CCND2 CNOT6 DCLK1 MIB1 MICALL1 PTPRB RNF224 SCTR TEDC2 TMEM134 YY1 ZBTB40
Column: media-6.csv--Unnamed_82

Genes (14): ELAPOR1 ERGIC1 FGD3 LDLRAD4 MUS81 MYO19 PTPRE SIL1 SLX9 SRL TOP3B ZBTB5 ZMYM4 ZNF490
Column: media-6.csv--Unnamed_83

Genes (14): AP3D1 ATG16L2 BICD1 FBXO11 GRAMD1B IKZF4 KIAA1328 LPGAT1 LRRFIP1 PPP4R3B PTPRF RGS8 TTI2 YWHAE
Column: media-6.csv--Unnamed_84

Genes (14): AGPS BRD3 BTRC CCL16 CHST8 FHOD3 LRRFIP2 MFN2 MVB12B PTCH1 PTPRG SHROOM4 SORCS2 YWHAG
Column: media-6.csv--Unnamed_85

Genes (14): CCL17 CCND3 EAF1 JOSD1 LGI1 MMP25 MUS81 PTEN PTPRJ SEC16B SPG11 USP31 WDR35 YWHAZ
Column: media-6.csv--Unnamed_86

Genes (14): AURKB BAG1 BID CDC25A DNAJC14 HKDC1 NUP214 P4HA2 PRR12 PTK7 PTPRK SFTPB STBD1 ZAP70
Column: media-6.csv--Unnamed_87

Genes (14): CCDC92 CX3CL1 DYNC2I2 FBXO11 HELZ PLEKHG1 PPFIA3 PTGDS PTPRM RNF222 SF1 USP13 XPR1 ZNF398
Column: media-6.csv--Unnamed_88

Genes (14): ALPK1 CHD9 HPS4 KLHL42 LARGE1 NLN PTGER2 PTPRN2 PUM3 SDC1 SELENBP1 STON2 ZFP36 ZMAT3
Column: media-6.csv--Unnamed_89

Genes (14): DCLRE1A ESYT2 FHOD3 HELZ2 MTSS2 NAA50 NAV3 PBXIP1 PDP2 PGLYRP1 PTPRO PTTG1IP SDC2 ZNF106
Column: media-6.csv--Unnamed_90

Genes (14): ACSF2 CDC25B CFAP410 IGSF9 ITPRIP JPH3 LIMD1 NAV1 ODF2L OPA3 PALS1 PTPRR SDC4 TMEM88
Column: media-6.csv--Unnamed_91

Genes (14): AHRR CNOT12 GLB1L2 HHIP NAV2 PTPRS SDCBP SPG11 TAOK1 TARS2 TTYH1 VAPB XYLB ZNF3
Column: media-6.csv--Unnamed_92

Genes (14): ABCC10 ARID1B BLVRA CIPC CXCL12 KLC4 NCEH1 NUBPL NUP214 OXSR1 PTBP2 PTGFRN VAPA ZNF182
Column: media-6.csv--Unnamed_93

Genes (14): ABHD4 ARMC9 CD5L FGD3 FHDC1 HEG1 HS3ST4 KALRN MICAL3 MRS2 NGB ORAI2 SFTPC TMEM50B
Column: media-6.csv--Unnamed_94

Genes (14): ATG16L2 CCDC92 CDH22 GFM1 HS3ST3B1 MYO18A NLGN2 PKNOX2 PVR RHOJ RIMKLB RSPRY1 RUFY1 ZNF24
Column: media-6.csv--Unnamed_95

Genes (14): DPH6 ELL3 GALNT17 HS3ST3A1 MAGI1 MAPKAPK5 MRTFB MVB12B NAA50 NECTIN1 PTGIS RNF123 STAMBPL1 ZKSCAN1
Column: media-6.csv--Unnamed_96

Genes (14): ACSF2 CDKL2 CEP126 CEP63 DLGAP2 LRFN2 MVP S100A14 SCRT2 SEC16B SFTPD THADA WFDC1 ZSCAN21
Column: media-6.csv--Unnamed_97

Genes (14): ARAP3 BHLHE40 CA1 DLGAP1 KIDINS220 NECTIN2 NMRAL1 PHAF1 SLC23A2 STBD1 SYT8 TARS2 UBE2O ZNF319
Column: media-6.csv--Unnamed_98

Genes (14): ADGRB1 CAPN13 CTDSP1 DYNC2I2 GZF1 MZF1 NUBPL PIAS1 PIEZO2 SCYL1 SIPA1L2 SLC23A1 STAM UBE3D
Column: media-6.csv--Unnamed_99

Genes (14): ABCD3 ARHGAP20 CA2 CCNG2 CD6 CDC14B ITPKC MTA3 RUFY1 SELENBP1 SH2D4A TMIGD3 TNFSF15 WIPF3
Column: media-6.csv--Unnamed_100

Genes (14): AARS2 ABCD4 BMERB1 CA4 CDC14A ELL3 NSUN3 PHLDB2 RAB11B SCUBE1 SLC24A3 THRAP3 TMEM267 TRMT5
Column: media-6.csv--Unnamed_101

Genes (14): CARNS1 CEP63 DLG5 LIMD1 MED12 MLLT10 MTMR14 PRPF18 PTGS2 PXMP2 SDHB TMEM250 ZNF608 ZNF69
Column: media-6.csv--Unnamed_102

Genes (13): BTBD6 CUBN DOCK6 GLB1L2 MTUS1 NAPB NR1I3 PHAF1 PXN SGCA STRADA THOC5 ZNF70
Column: media-6.csv--Unnamed_103

Genes (14): BBS2 CRB3 KLC4 MAP3K14 MARCHF4 MTERF2 NDRG3 NR1H4 SLC17A9 STAM SUSD1 XPO5 YARS1 ZNF74
Column: media-6.csv--Unnamed_104

Genes (14): BIRC6 CCDC6 CCPG1 COG6 ELMO2 INF2 ITPKC KALRN KIF17 NUP153 PDXK PEX5 SNX21 ZNF76
Column: media-6.csv--Unnamed_105

Genes (14): CAV1 DPH6 GALNT11 GPR158 MLLT10 NR1D2 PLEKHG5 PREX1 PXYLP1 PYGB SOCS3 SUDS3 WDCP ZNF79
Column: media-6.csv--Unnamed_106

Genes (13): CA9 CASK CASKIN2 CDKL2 CHTF18 CLIC3 CUBN FLAD1 NOG PYGL RBX1 SGCB TMEM181
Column: media-6.csv--Unnamed_107

Genes (13): ACTR6 ARHGAP21 ARHGAP31 BRSK2 CDC42 CHMP4C MTERF2 PDGFD PYGM RELL1 STK16 TNN UBE3D
Column: media-6.csv--Unnamed_108

Genes (14): CCDC6 CCNG2 CIDEC CPEB4 CRAMP1 DHRS3 DNAI2 HIP1R PLEKHB1 REC8 SCARF1 STARD9 TENM2 ZNF133
Column: media-6.csv--Unnamed_109

Genes (14): CAV2 DMTF1 FLAD1 GALNT16 HECW2 MRPS14 NUMBL OTULIN PHLDB2 SGK1 TP53INP2 WDFY1 ZKSCAN3 ZNF135
Column: media-6.csv--Unnamed_110

Genes (14): CACNA2D2 DSCAML1 KLHL13 MCUR1 MRTFA NCOA4 PPP4R1 RPTOR RUNX2 SCG5 SP6 SRPRB TMEM250 ZNF136
Column: media-6.csv--Unnamed_111

Genes (14): AIMP1 BEGAIN CCDC68 CDH1 ENOPH1 NECAB3 PDGFD REXO1 SGSH SLC25A12 SRGAP1 TAF1C TP53I13 ZNF142
Column: media-6.csv--Unnamed_112

Genes (13): ABTB1 BAHCC1 DMRTC2 EXOC3L2 NYNRIN RHOU RUVBL1 SACK1G TAF1B TET1 TMCC3 TSPOAP1 ZNF143
Column: media-6.csv--Unnamed_113

Genes (13): ABHD17C CLSPN CPEB4 FANK1 FER1L5 GATAD2B KCTD16 KLF7 PCGF2 SGTA TAF1A WDR48 WNT10A
Column: media-6.csv--Unnamed_114

Genes (13): ADGRB2 CTU1 DNAJC5 MAP3K14 MFHAS1 PPM1H PTK6 RPRD1B RUNX1 SEC14L1 SH3BGR ZBTB16 ZKSCAN3
Column: media-6.csv--Unnamed_115

Genes (13): ASB16 CGN CLIC3 CPEB1 FAM110B FNIP2 ISY1 KCNIP4 PLPP1 SP6 TP53AIP1 ZNF146 ZNF77
Column: media-6.csv--Unnamed_116

Genes (13): BRSK2 CCDC68 CLRN2 DCAF11 HACE1 KIF13A MCFD2 MOB1B MYORG PLPP3 PRUNE1 USP36 ZNF148
Column: media-6.csv--Unnamed_117

Genes (13): BMF HIP1R NUFIP2 PDLIM7 PITPNM2 PRDM16 PUS1 RUNX1T1 SH3BP2 SKIC8 TBC1D24 ZNF154 ZNF462
Column: media-6.csv--Unnamed_118

Genes (12): ABTB1 ARHGAP22 ARRDC5 BAZ1B NPFF PRDM15 SCAF4 SLAIN2 SPAG9 TBC1D14 TIMM50 VEZF1
Column: media-6.csv--Unnamed_119

Genes (13): ANO3 CDK13 DIP2B DNAJC5 ERI1 KMT2C MAPKAPK2 MIB1 PTK2 SH3GL1 SHOC2 TRIM26 ZNF616
Column: media-6.csv--Unnamed_120

Genes (13): ADAM12 CNOT6 CYTH3 DLGAP3 ELAPOR1 FAM110B KCNIP4 PSMG1 RANBP10 RNF112 SH2D2A SH3GL2 TRAPPC2
Column: media-6.csv--Unnamed_121

Genes (13): BLK CYTH1 EPS15L1 MED30 PDCD1LG2 PNPLA3 PSTPIP2 SH3GL3 SORCS2 TP63 TSHZ3 ZNF185 ZNF490
Column: media-6.csv--Unnamed_122

Genes (13): BPIFB2 CACNA1C CD276 DTD1 GPR135 GRAMD1B JRK MCFD2 MYO1G PSTPIP1 SINHCAF VPS18 WDR35
Column: media-6.csv--Unnamed_123

Genes (13): BMF CBFA2T3 GPRC5A ITGB1BP1 PTK7 RASSF7 SEBOX SEL1L2 SELL SHROOM3 SHROOM4 WIZ ZMYM2
Column: media-6.csv--Unnamed_124

Genes (13): ARRDC1 DCAF11 GIGYF1 HSD17B6 PDHX PERP RRAGD SPAG9 STIM2 USP31 YIF1B ZNF205 ZNF398
Column: media-6.csv--Unnamed_125

Genes (13): BTAF1 CACNA1D CUL5 DPH7 DUOXA1 KLHL42 LY6G6D NPAS3 PRR12 SKAP1 SKIC8 VPS16 ZFAT
Column: media-6.csv--Unnamed_126

Genes (13): CDH23 DNER ERI1 NYAP2 PDP2 PLEKHG1 PRM3 RTCA SHB SHOC2 STPG1 UBXN6 ZNF215
Column: media-6.csv--Unnamed_127

Genes (13): ADAM12 BPIFB1 DPP10 IGSF9 LHPP MAP7 MPP4 NLN PSTPIP2 RUNX3 SHBG TSGA10 ZNF236
Column: media-6.csv--Unnamed_128

Genes (13): ABCB11 AKNA BCAT1 DRC1 ESYT2 NFS1 PSTPIP1 RASSF7 RBKS SH3RF1 SHC1 SLC30A1 TAOK1
Column: media-6.csv--Unnamed_129

Genes (13): EBF2 EP400 GPRC5A MAP3K12 NCEH1 NCOA1 ODF2L PBLD PBX4 PDHX PRC1 QDPR ZBTB22
Column: media-6.csv--Unnamed_130

Genes (13): AHRR ARHGAP23 CD9 CSRNP1 CUL5 GOLPH3 MCU MICAL3 NUMB PRDM2 RAB1A SLC35G2 YIF1B
Column: media-6.csv--Unnamed_131

Genes (13): ARID1B CCDC146 DYNLL1 FBXW4 GAL3ST2 MLIP NLGN2 PAPSS2 PTP4A1 RAB2A SRCIN1 UBXN6 ZNF276
Column: media-6.csv--Unnamed_132

Genes (13): DUOXA1 GORASP1 GPR37L1 HEG1 LRP8 LY6G6C PAPSS1 POPDC2 PTN RGL2 STAMBPL1 TNKS TSGA10
Column: media-6.csv--Unnamed_133

Genes (13): AKNA ALDH4A1 IFT80 LY6G5C MYH7B NUCKS1 RAB3B REEP6 RIMKLB SAMSN1 STARD13 STPG1 TVP23A
Column: media-6.csv--Unnamed_134

Genes (13): ADGRG1 BSND CEP126 COX19 MAP7 MRTFB PBX4 POGK PRR3 RAB3IL1 SERPINA6 SMOC2 UNKL
Column: media-6.csv--Unnamed_135

Paper: PMC9901011 (part 1 of 9)
